Paper: PMC8258993
Gene lists read by software from the paper's tables and supplementary files (Rummagene). Names were converted to human gene symbols, whatever the organism studied; row order is not kept.

Column: 13059_2021_2414_MOESM6_ESM.csv--Unnamed_0
Caption: as latent time using the full gene set (see “Methods”), both were reversed (Fig. **6**)  Additional file 6: Table S4. List of human MURK genes identified in Fig. 6, ranked by calculated increase in slope value
Genes (93): ABCB10 ABCG2 ACHE ACSL6 AHSP ALAD ALAS2 AQP1 AQP3 ARMH4 ATG4A ATOSB ATP1B2 BPGM C21orf58 CCDC68 CCNE2 CDKN2C CRB1 CTSE DHRS13 E2F8 EDIL3 EPB42 ERMAP FAXDC2 FECH FHDC1 GCLM GDF15 GFUS GULP1 GYPB GYPE HAGH HBA2 HBB HBE1 HBG2 HBM HBQ1 HEMGN HEY2 HMBS ISG20 JAZF1 KATNAL1 KRT1 LRP10 LRRN2 LTBP1 LY9 MAP2K3 MARCHF2 MIMS2 MRC2 MYT1 OSBP2 PHOSPHO1 PLEK2 RAP1GAP RFESD RGS9 RRM2 RSAD2 SELENBP1 SGK1 SHCBP1 SLC14A1 SLC22A16 SLC22A4 SLC25A39 SLC6A8 SLFN14 SMIM5 SMOX ST6GALNAC4 STEAP3 STOM STRA6 TESC TMEM233 TMOD1 TNS1 TRIM10 TSPAN5 TSPO2 TUBB1 TUBG1 UBAC1 UCP2 VCF1 YPEL4
